Paper: PMC6603168
Source: Rummagene, which extracts columns of genes from supplementary tables. Genes are given as human symbols even where the study used another organism, and not in the table's order.

Column: fimmu-10-01452.nxml--Unnamed_0
Caption: as well as genes involved in various innate immune cell activities are shown in **Table 2**  RNAseq TPM for innate and adaptive immune responses observed between PBMCs and in vitro stimulated PBMCsa,bGENEIMMUNE CELL GENESC1QCCCL2CCR2CCR5CD209CD96CXCL1CXCL8FCGR1AGNLYGZMBIL7RLAG3LEF1PRF1RSAD2SLA2SLAMF7XBP1XCL2ZAP70KLF2DUSP1FOSBLKMALAT1T CELL GENESCD247CD274CD3DCD3ECD3GCD7CD8ACD8BCISHEOMESHAVCR2LATPRKCQSIT1SPNTRAT1TXKZNF683CD69B CELL GENESCD27CD38IGLL5JCHAINPRDM1UNGCD22CR2CD79ALYN
Genes (54): BLK, C1QC, CCL2, CCR2, CCR5, CD209, CD22, CD247, CD27, CD274, CD38, CD3D, CD3E, CD3G, CD69, CD7, CD79A, CD8A, CD8B, CD96, CISH, CR2, CXCL1, CXCL8, DUSP1, EOMES, FCGR1A, FOS, GNLY, GZMB, HAVCR2, IGLL5, IL7R, JCHAIN, KLF2, LAG3, LAT, LEF1, LYN, PRDM1, PRF1, PRKCQ, RSAD2, SIT1, SLA2, SLAMF7, SPN, TRAT1, TXK, UNG, XBP1, XCL2, ZAP70, ZNF683
